Source: Rummagene, which extracts columns of genes from supplementary tables. Genes are given as human symbols even where the study used another organism, and not in the table's order.

Genes (59): LYZ, CYTIP, EIF3E, BRIX1, HSPA13, MELK, POU2AF1, GBP1, CXCL13, SLC35F2, CCL18, CXCL9, CCL5, GBP2, IGLL5, SLAMF7, SIRPG, SOX11, SP140, C1QB, FABP7, CBS, CXCL11, CD38, SEMA4D, FCRL5, HLA-DQB2, APOC1, GMNN, CORO1A, FKBP5, IL2RB, GZMK, CD19, CBR4, CXCL10, ITGB2, IL32, IGH, BLM, EEF1B2, STK26, GPR183, SASH3, CTSC, COASY, GGH, CD2, SOAT1, CRELD2, UGT2B28, LPXN, LMNB1, ABRACL, FAM117A, LCP1, SERPINA1, IGK, NDC1
Column: DataSheet_1.doc-15-Unnamed_1
Caption: GSE130788 (13) cohorts were analyzed. The characteristics of the published cohorts were presented in **Supplemental Table 1**  Click here for additional data file

Paper: PMC8319743
